Paper: PMC7455906
Source: Rummagene, which extracts columns of genes from supplementary tables. Genes are given as human symbols even where the study used another organism, and not in the table's order.

Column: 12935_2020_Article_1515.nxml--Symbol
Caption: of 10 hub genes were consistent with the results of microarray datasets, including MKI67, ARL1**3**  The expression level of hub genesMKI67ELAVL3ADCY3CETN2SOD1ARL13BCALN1SYN2SETDB1SLC12A5
Genes (16): SHANK2, ELAVL3, CALB1, ADCY3, SOD1, CALN1, SYN2, CIT, SLC12A5, CETN2, MKI67, ARL13B, HDAC2, SETDB1, CUL3, CAP2

Column: 12935_2020_Article_1515.nxml--Genes
Caption: of 10 hub genes were consistent with the results of microarray datasets, including MKI67, ARL1**3**  The expression level of hub genesMKI67ELAVL3ADCY3CETN2SOD1ARL13BCALN1SYN2SETDB1SLC12A5
Genes (10): SETDB1, ELAVL3, CETN2, SOD1, ARL13B, MKI67, CALN1, SLC12A5, SYN2, ADCY3

Column: 12935_2020_1515_MOESM2_ESM.docx-0-Gene
Caption: 167 patients with GBM was downloaded from TCGA, and the overall survival analysis of **2**  Additional file 2: Table S2. The prognosis-relate differentially expressed genes
Genes (39): HEY1, TACC1, DEDD2, BCAS4, CPXM1, MKI67, HMBOX1, TMEM69, CIT, ANGPTL2, DDX18, RNF148, TMEM121, CORO6, ZNF217, GJB1, MANSC1, SOD1, ENTPD6, MAN2B1, SFT2D2, CETN2, CKAP2, NCAPD3, GJB6, CELF5, FBXO5, HTR1E, NCEH1, CALB1, SULT1C4, ATP1B1, ZNF660, CUL3, NDRG4, CSRNP3, CAP2, FCER1G, ZFYVE9

Column: 12935_2020_1515_MOESM2_ESM.docx-0-Gene_1
Caption: 167 patients with GBM was downloaded from TCGA, and the overall survival analysis of **2**  Additional file 2: Table S2. The prognosis-relate differentially expressed genes
Genes (39): ADD2, CMTM3, SETDB1, LGI4, NPL, TSPAN5, ELAVL3, ZBED4, COX5A, PPFIA1, SYN2, PHC3, THRB, ZBTB7A, HSD11B1L, ADCY3, CCNY, MGAT5B, AMN1, SLC12A5, CDV3, NRSN1, CALN1, HDAC2, SMAD5, SHANK2, DAGLA, FANCM, ARL13B, FBXW8, NCBP2, KCNMB4, ANXA5, ARF3, RAB5B, ABR, SCAF11, ANTXR1, HCFC2
